Paper: PMC3089620
Source: Rummagene, which extracts columns of genes from supplementary tables. Genes are given as human symbols even where the study used another organism, and not in the table's order.

Column: pone.0019479.s002.xls-All_samples-Unnamed_1
Caption: 45 localities representing 23 of the 30 described subspecies of C. megarhyncha (Figure 3; **Table S1**)  Location of sites sampled in New Guinea and surrounding islands. (XLS)  Click here for additional data file
Genes (6): WHRN CCT4 TF MB HM13 SERPINB1
